Paper: PMC8861429
Gene lists read by software from the paper's tables and supplementary files (Rummagene). Names were converted to human gene symbols, whatever the organism studied; row order is not kept.

Column: Data_Sheet_1.docx-0-Abbreviation
Caption: of 177 inflammatory proteins from the Olink Cardiovascular II and Inflammatory panels were measured (**Supplementary Table 1**)  Click here for additional data file
Genes (139): LTA LEP NRTN MERTK CCL3 IL17D CST5 CCL2 PTX3 S100A12 NGF MMP12 CD274 CD4 AMBP IL17A LPL TNFRSF10A IL7 SLAMF1 GDNF IL6 IL20RA IL10RB TNFSF11 IL10 SIRT2 CXCL6 SLAMF7 IL12B SULT1A1 PRELP IL4 CTSL SERPINA12 TNF HGF IL27 LIF FGF19 VEGFD CSF1 CCL4 IL36R HAO1 CD244 DCN CCL8 TF OSM TGM2 IDUA CXCL11 TNFRSF9 GLO1 ANGPT1 CXCL10 IL4R PGF CTRC CCL19 IL5 PAPPA CCL17 CD8A KITLG IL2RB SPON2 IKBKG AXIN1 IFNG ARTN HAVCR1 ADM IL13 STK4 DNER BOC CCL23 THBS2 TNFRSF10B SOD2 AGRP CD5 CA5A REN TEK TGFA XCL1 MMP10 HMOX1 CD40LG PARP1 CD84 STAMBP TNFSF10 CXCL1 NTF3 MMP7 PRSS27 LIFR SELPLG ACE2 CCL28 CD6 ADA DECR1 TNFSF12 IL1RN IL10RA VSIG2 IL2 SORT1 IL16 SRC THPO TNFRSF11A TNFRSF11B ITGB1BP2 TSLP IL17C TNFRSF13B CCL20 MARCO CCL25 TNFSF14 CXCL9 CCL11 CCL7 IL18 ADAMTS13 NPPB CD40 PDCD1LG2 FABP2 CCL13 CEACAM8 CDCP1 CXCL5

Column: Data_Sheet_1.docx-3-BIOMARKER
Caption: of 177 inflammatory proteins from the Olink Cardiovascular II and Inflammatory panels were measured (**Supplementary Table 1**)  Click here for additional data file
Genes (141): TGFA IL17D ADM CXCL11 CCL7 IL17C OSM PTX3 HAVCR1 VEGFD MERTK CX3CL1 IL2RB SERPINA12 ADAMTS13 IL12B ACE2 LIFR SIRT2 PAPPA CCL17 IL20RA DECR1 MMP10 GLO1 BOC CD40LG IKBKG ANGPT1 STK4 IL13 SULT1A1 CD6 IL18 SORT1 GDNF NRTN TNFRSF10B TGM2 IL10 FABP2 CCL11 CASP8 IL27 TF IL10RB THPO IL6 SOD2 IFNG CCL20 KITLG TNFSF12 TNFSF11 HGF STAMBP IL2 TNFSF10 DCN PRSS27 CD5 CD40 CD84 PRSS8 PDCD1LG2 CTRC CD8A AMBP ITGB1BP2 NPPB FGF19 CSF1 AGRP S100A12 IDUA TNF TEK CEACAM8 CDCP1 MARCO IL17A SPON2 CCL23 SLAMF7 CTSL DNER IL4R CA5A TNFRSF10A VSIG2 CD244 MMP12 ARTN LTA IL22RA1 CCL13 HMOX1 SLAMF1 CCL25 LEP CXCL6 CCL19 PARP1 VEGFA CXCL10 TNFRSF13B CCL2 CCL8 TNFSF14 NGF CXCL1 MMP7 TNFRSF11B PRELP CCL4 NTF3 CCL3 SRC CD4 HAO1 SELPLG IL36R TNFRSF11A CD274 TSLP IL5 PGF IL4 ADA TNFRSF9 IL10RA CXCL9 CCL28 CXCL5 AXIN1 THBS2 REN LPL XCL1 IL7 LIF

Column: fcvm-09-731325.nxml--Unnamed_0
Caption: = 0.02 were associated with MACE independent of age, sex, diabetes mellitus, or eGFR (**Table 3**)  The relation between TNFRSF10A, TNFRSF13B, DCN, TRAIL-R2, CCL3, and FGF-23 and the risk of MACETNFRSF10ATNFRSF13BDCNTRAIL-R2CCL3FGF-23
Genes (5): CCL3 TNFRSF10B TNFRSF13B TNFRSF10A DCN
